Paper: PMC9195128
Gene lists read by software from the paper's tables and supplementary files (Rummagene). Names were converted to human gene symbols, whatever the organism studied; row order is not kept.

Column: v1.xml-Table_5-nearest_Gene
Genes (12): APOE CNST FRMD4B LOC112267968 MYO3B PASD1 PRNP SHROOM2 SYTL5 TNIK TRAPPC9 ZDHHC15
